Paper: PMC13754841
Gene lists read by software from the paper's tables and supplementary files (Rummagene). Names were converted to human gene symbols, whatever the organism studied; row order is not kept.

Column: v1.xml-TABLE_1-Name
Genes (10): BGLAP CAT CD86 GAPDH HMOX1 IL6 MRC1 RUNX2 SOD1 SPP1
